Gene lists read by software from the paper's tables and supplementary files (Rummagene). Names were converted to human gene symbols, whatever the organism studied; row order is not kept.

Genes (6): CH25H CLU DAPK1 ECE1 NEDD9 SORCS1
Column: v1.xml-Table_6-Unnamed_5

Genes (7): ACE CD2AP CLU CR1 DAPK1 GRN SORCS1
Column: v1.xml-Table_7-Unnamed_3

Genes (6): ACE DAPK1 GAB2 GRN NEDD9 SORCS1
Column: v1.xml-Table_7-Unnamed_5

Paper: PMC6831100
